Paper: PMC3473239
Gene lists read by software from the paper's tables and supplementary files (Rummagene). Names were converted to human gene symbols, whatever the organism studied; row order is not kept.

Column: 1741-7007-10-65-S4.XLS-Sheet1-Associated_Gene_Name
Caption: The resulting 367 CDS multiFASTA files were then aligned with MACSE [7**4**]  Additional file 4Table S2: Chicken Ensembl gene IDs and official gene names of the 248 markers used in this study  Click here for file
Genes (157): ACBD6 ACP6 ACSS1 ADSL AMFR ANKH AP1B1 APLP2 ARHGAP1 ARHGEF6 ARMC8 ARPC2 ASAH1 ATG9A ATP5PB ATP6AP2 B3GNT5 BCAS2 BECN1 BLZF1 BTBD7 C3orf38 CACYBP CDC123 CETN3 CHMP5 CLINT1 CLPX COG7 COMMD2 CPOX CTNNB1 DCTN6 DNAJB4 DRG2 DYRK1A E4F1 ECPAS EIF3D EIF3I ERLEC1 ETF1 FAF2 FBXO3 FBXO9 GLG1 GNAI3 GOT1 GPALPP1 GPN3 GTPBP2 HEATR6 HERPUD2 HMGCS1 HNRNPR INTS15 IPO7 IST1 ITM2B IWS1 KIAA0930 KIDINS220 L3HYPDH LANCL1 LAPTM4A LEO1 LPCAT3 MAP4K3 MARCHF6 MAT2B MAU2 MBNL3 MCUB METRNL MICU1 MICU2 MRPL16 MRPL19 MRPL38 MTMR1 MTX2 N4BP1 NDUFA10 NOP2 NOP58 NPLOC4 NPTN NUCLEOLIN OSTF1 PAK1IP1 PARP1 PCCB PCNP PHF10 PHIP PIK3R1 PLAA PPP1R7 PPT1 PRDX3 PRDX4 PREP PRPF6 PSMD12 PSMD6 PSMD7 PSMG2 PTGES2 PTPRA PUM3 QKI RAD21 RBM39 RDX RNF130 RNPEP RNPS1 RO60 RPL18A RPL24 RTCB RTN4 SCAMP2 SEC63 SERINC3 SF3B4 SLAIN2 SLC11A1 SLC30A9 SLC40A1 SLC44A1 SNAPC3 SNX2 SPPL2A SSR1 TAF3 THYN1 TKT TMBIM4 TMEM50A TMEM50B TOMM70 TRIM33 TSPAN3 TTLL1 UBE4A UBXN4 UNC50 USP19 VPS18 WDR26 XRCC2 ZBTB11 ZC3H7B ZDHHC3 ZNF326 ZNF462
